Gene lists read by software from the paper's tables and supplementary files (Rummagene). Names were converted to human gene symbols, whatever the organism studied; row order is not kept.

Genes (6): AKT1, C3, C5, CRP, FBF1, GAPDH
Column: bb-2024-11218.nxml-Table_S1-Gene

Paper: PMC12010976
